Paper: PMC12168332
Gene lists read by software from the paper's tables and supplementary files (Rummagene). Names were converted to human gene symbols, whatever the organism studied; row order is not kept.

Column: 13052_2025_Article_2024.nxml-Table_2-Associated_Genes
Genes (6): DARS1, FUCA1, HYCC1, PLP1, RARS1, SLC17A5
